Source: Rummagene, which extracts columns of genes from supplementary tables. Genes are given as human symbols even where the study used another organism, and not in the table's order.

Genes (9): CLDN1, COL3A1, FGG, GAPDH, ITGB8, MMP16, PEBP4, SFRP2, TRIM29
Column: 10528_2024_Article_10853.nxml-Table_2-Gene_name

Genes (10): CLDN1, COL3A1, FGG, GAPDH, ITGB8, MMP16, PEBP4, SFRP2, SPRY4, TRIM29
Column: 10528_2024_Article_10853.nxml-Table_3-Gene_name

Genes (5): ACSL1, COL3A1, ITGB8, MMP16, PDGFRA
Column: 10528_2024_Article_10853.nxml-Table_5-mRNA

Paper: PMC12271262
